Paper: PMC10823770
Gene lists read by software from the paper's tables and supplementary files (Rummagene). Names were converted to human gene symbols, whatever the organism studied; row order is not kept.

Column: kfad117.nxml-Table_1-Marker
Genes (5): CD4 CD8A KLRB1 PTPRC SPN
